Paper: PMC2690960
Gene lists read by software from the paper's tables and supplementary files (Rummagene). Names were converted to human gene symbols, whatever the organism studied; row order is not kept.

Column: mv-v15-1070.nxml--mRNA
Caption: keratin 12, FLK1 (vascular endothelial growth factor receptor 2) and Von Willebrand factor (vWF; **Table 1**)  Reverse transcription PCR primer sequencesCOL4A2Keratin12FLK1vWFVDAC2VDAC3AQP1ATP1A1β-actin
Genes (6): VDAC3 ATP1A1 AQP1 VDAC2 COL4A2 KDR
